Paper: PMC8905315
Source: Rummagene, which extracts columns of genes from supplementary tables. Genes are given as human symbols even where the study used another organism, and not in the table's order.

Column: main.nxml--DEGs
Caption: the most outstanding gene. Details of the top 10 hub genes are shown in **Table 4**  The top 10 hub genesMYCSERPINE1CTLA4PLAUFOXP3KAT2ASUPT3HCD80PLGMED1
Genes (16): PGM5, DRC11, MYC, GCOM1, CDCA7L, CMBL, CTLA4, CETP, BAMBI, WASF3, LXN, ISLR2, BNC2, ICOS, SERPINE1, RELN

Column: main.nxml--gene_symbol
Caption: the most outstanding gene. Details of the top 10 hub genes are shown in **Table 4**  The top 10 hub genesMYCSERPINE1CTLA4PLAUFOXP3KAT2ASUPT3HCD80PLGMED1
Genes (127): LOXHD1, LIN7A, TRO, SHOX2, EMID1, EMCN, PI15, ZNF429, POLR3G, TTC39B, ROPN1L, ADAMTS1, ZFP36, RFTN2, CX3CR1, TMCC3, UCHL1, FARP1, PCDHB3, NOTCH2, ANXA1, PROX1, ZSWIM5, ARHGAP32, CROT, DNM1, LPAR4, ITGB3, PRKAA2, TUBA4A, PTGR1, FMOD, XYLT1, SEMA6D, NT5DC3, P3H2, SGCD, ADAMTS9, CYB5R2, OLFM2, LDLRAD4, MAST1, TTLL12, TSPAN11, ZNF320, CACNA1D, PDE10A, LDAH, RCAN2, CAMK2N1, CRYBG3, DCHS2, SAMD9L, F3, GAREM1, H2BC17, CTSO, SMOC2, ARHGAP10, ICAM1, JDP2, EBF1, CDH11, TSPO, GFPT2, ANKS1B, EBF2, MAFB, MAMDC2, GTF2A1L, PTH2R, ASPN, CTBS, SRR, LOXL1, GPX8, CCNB1, SULF1, ARHGEF9, SH3BGRL, NOS2, CREB3L1, H4C4, RUNX1, PTGDR, TGFBR1, NTRK2, ZNF229, JUN, IGFBP5, EFHD1, HNMT, LXN, ASPA, IL7, CHN2, JPH1, SNCAIP, GHR, DUSP1, PRR11, COL6A1, BEND7, MMP16, H2AC16, COL1A2, KCNE4, PLXDC2, SHROOM4, ITGA11, FOLH1, LAMA2, SLC7A1, CYGB, DMD, SDC2, SLC6A17, BAMBI, CPED1, EPS8, KCNT2, PLVAP, GCNT2, DSP, C6orf141, SCN3A, SLC19A1

Column: main.nxml--Unnamed_2
Caption: the most outstanding gene. Details of the top 10 hub genes are shown in **Table 4**  The top 10 hub genesMYCSERPINE1CTLA4PLAUFOXP3KAT2ASUPT3HCD80PLGMED1
Genes (124): PBX1, S100A4, FRRS1, TIMP4, IGF2BP1, CALHM5, SMARCA1, PHGDH, FOSB, H3C10, GCOM1, CENPF, ADAMTSL3, LURAP1L, CD248, SVEP1, LRRC3B, TRIM22, SNX19, ASPM, ARHGAP28, FUT8, BICC1, NOTCH3, ADAMTS12, UNC79, CYBRD1, TCIM, JHY, PLSCR4, SAMD9, ZNF154, GUCY1B1, DLC1, MYEF2, ZBTB18, DSC2, BIRC5, EMG1, ZNF382, EEIG2, MCM10, DISP1, ARHGAP42, ARSD, NOP16, CMKLR2, GALNT16, CFHR1, LRRC34, SYTL2, IFITM1, ICOS, PRICKLE1, PRICKLE2, AHCY, PDE9A, ATG4A, SLC44A1, RAC3, ZNF415, ITPR1, PCBD1, CCDC146, CHST1, FRZB, GSTM1, LARP6, PCLO, SLC16A4, LDHB, IFI27L2, EFEMP2, ADGRG1, KCNMB4, DNAJB5, IL1R1, GNG7, KCNIP3, OGN, DRC11, SPTLC3, MCC, DACT1, PRDM8, SPAG16, SPARCL1, EPB41, ATL1, POSTN, ZNF347, EPAS1, HAS2, TGM2, LRP12, CCNA2, APLNR, CYTH3, POPDC2, SLC2A1, ENPEP, COQ8A, PRSS23, CCN4, BMPR1A, INAFM1, FBLN7, ALPK3, BCAT1, PCDH17, JAM2, CAPN11, ABCC9, NIPSNAP3B, TXN, SYCP2, TMTC1, ISLR, GRAPL, FAM13C, ABCA6, RGS2, CD200R1, LRFN5

Column: main.nxml--Unnamed_3
Caption: the most outstanding gene. Details of the top 10 hub genes are shown in **Table 4**  The top 10 hub genesMYCSERPINE1CTLA4PLAUFOXP3KAT2ASUPT3HCD80PLGMED1
Genes (129): DGKI, GPRIN3, RGS5, STEAP4, PARM1, NEDD9, ZNF462, TWSG1, PDE7B, DNM3, DACH1, CETP, RGMA, CCN1, CYP4V2, GSTM2, OPHN1, EAF2, IFI44, ALDH1L2, VGLL3, MDFIC, AFAP1L2, EGLN3, HMCN1, PCNX2, SPON1, GUCY1A1, RNASEL, MYC, FSD1, CD14, DNAJC12, TOP2A, CBS, ADAM22, CDH2, SCARA3, PCSK5, PDZD2, H4C13, OLFML3, CORO2B, TMEM98, EFNB1, SRPK1, KCNJ2, SERPINF1, C1orf21, PTX3, TMEM97, DPT, STAT6, RNF135, GATA6, DDAH1, IPCEF1, F2RL2, OXCT1, GPX7, PYGO1, MGP, SGSM1, LOX, OSMR, SNAP25, VEGFC, AQP1, SPART, MFNG, TMT1A, NOSTRIN, TLR7, COL15A1, HPSE2, MYBL2, PLAC9, CLDN5, ADAM12, NLN, SRPX, BST2, FAS, KITLG, LPL, SNX7, NECTIN3, NRXN3, GRAP, CDH6, PCDH1, ANTXR1, ENPP1, SEMA3A, MRC1, TNC, SPATS2L, PRKD1, FXYD6, SLC26A4, H4C3, GRIK3, GAL, GSTM4, SLC8A1, CCN2, HACD4, CHST11, DENND1B, CHIC1, PRRX1, EFNA5, P2RY14, PFN2, SEMA3D, ZNF677, RPS6KA2, ITM2A, LCA5, H3C11, ZHX2, TPM1, COL6A2, ZNF676, PTTG1, CYP7B1, TSC22D3, SCN4B, BNC2

Column: main.nxml--Unnamed_4
Caption: the most outstanding gene. Details of the top 10 hub genes are shown in **Table 4**  The top 10 hub genesMYCSERPINE1CTLA4PLAUFOXP3KAT2ASUPT3HCD80PLGMED1
Genes (129): SACK1D, TRIP13, MYO7A, CRABP2, GASK1B, VSTM4, SLC7A5, PCSK6, LPAR1, FSTL1, NXT2, FGD1, EDIL3, ISLR2, SERTAD4, TAF4B, ZNF454, IL34, ACAA2, COL12A1, CPNE7, THY1, CTLA4, IFIT5, PCDHB10, ZNF528, MYL9, CDK14, PTGIS, CD44, EGFLAM, CRISPLD2, GUCY1A2, PLCL1, COL5A2, PPFIBP2, SERPINE2, CCND2, ZDBF2, CIART, MB21D2, FMO1, HMGA1, CNN1, PALMD, FBN1, FAM180A, H3C7, ACTA2, STON2, LOXL2, RMDN2, PFKFB2, ERV3-1, EPB41L3, TMEM119, ANO1, THBS4, ARHGAP24, COL6A3, SFRP2, CFH, SRPX2, ERP27, PGM5, MXRA8, GNG4, ANOS1, EGR2, PDGFRB, TSPYL5, RBM38, PAPSS2, CA8, PRKCZ, FAT1, KRT18, PDZRN3, KCNB1, RARB, QTMAN, INTS6L, RNF144B, LEF1, GULP1, CRYAB, CCDC7, SPRY2, SHTN1, EHD3, DCBLD2, C3, UBE2C, SSPN, SMYD2, SLC16A2, DCLK1, ZNF558, KIF20A, PTPN13, NEXN, SLC25A27, GFUS, MXRA5, PSD3, GSN, PLXDC1, IHO1, ADGRG3, MAGEH1, STEAP2, PRKCQ, SLC17A9, LRRC32, NHS, H2BC13, ABCC4, IGFBP3, TSPAN6, IL1B, PLK1, IL13RA1, CLIC2, TMEM150C, HEY2, PTGFRN, IL12RB2, SNX10, CYP2U1

Column: main.nxml--Unnamed_5
Caption: the most outstanding gene. Details of the top 10 hub genes are shown in **Table 4**  The top 10 hub genesMYCSERPINE1CTLA4PLAUFOXP3KAT2ASUPT3HCD80PLGMED1
Genes (126): PDE5A, ATF3, PER3, ELOVL2, RBMS3, PRKACB, ITIH5, MIPOL1, ACVR2A, XAF1, TCEAL8, TSHZ2, ZNF436, FOS, VCAN, VSIG4, ENTPD1, UNC5A, SLFN12, AFF2, FBLN5, LHX6, RNF180, SEMA5A, ZNF135, BMP4, UHRF1, NDRG2, MAP4K2, HEPH, ZBTB20, FBLN2, CAMK2D, ZNF793, AKAP12, HOXD10, AKT3, H3C12, LRP8, SCML2, CX3CL1, TMEM47, GEM, LPAR6, RASGEF1B, FNDC1, PCOLCE, PCDH18, PLEKHH2, BGN, NR4A1, ABCA3, PODN, PRSS35, GALC, MYOF, GABRE, CENPV, SORT1, ANGPTL1, CHRNA5, EYA1, SPON2, CDC20, OLFML2B, FGF2, ASAH1, TRAP1, PID1, SMAD7, KCNJ8, TPPP3, CFI, ZNF471, ZNF585B, GBP3, CCT3, AASS, COL5A1, BHLHE40, BOC, NR4A3, SELENBP1, AADAT, ODC1, RELN, ABI2, CPE, CDCA7, PAICS, TGFB3, VCAM1, TES, ZNF808, PDK3, DEPP1, PNP, ZCCHC24, ZNF641, SLC30A4, ABCA4, RASD2, PURA, FAP, CYTL1, ADGRL2, SLC4A11, ADCY1, HTRA1, FRK, ZNF556, TAGLN, PDE3A, TBX1, ZNF83, NRP1, TPST1, NCALD, PTGS2, TBX15, RPP25, PCDH7, ACSS3, CD5L, MORC4, LRRN3

Column: main.nxml--Gene_symbol
Caption: the most outstanding gene. Details of the top 10 hub genes are shown in **Table 4**  The top 10 hub genesMYCSERPINE1CTLA4PLAUFOXP3KAT2ASUPT3HCD80PLGMED1
Genes (10): KAT2A, SUPT3H, CD80, PLG, FOXP3, MED1, MYC, PLAU, SERPINE1, CTLA4
